Gene lists read by software from the paper's tables and supplementary files (Rummagene). Names were converted to human gene symbols, whatever the organism studied; row order is not kept.

Genes (12): AGA AGT CAT GCA GCG GLS GLYAT MPG SERPINA1 SFXN1 TSHZ1 UGT8
Column: 41598_2018_Article_33476.nxml--T-P
Caption: in extremophiles, the datasets were independently subjected to 11 different attribute weighting algorithms (Table **2**)  Summary of results obtained by using 11 algorithms of attribute weighting employed on different datasetsCodon featuresCAAAGACGTAGGGGAATAAAGTTAGGTAATGAACTGTACGATCTCCATTTTGCTGACCCCGGCATTGTGACCAGTACTTTCATGTCCGCATATCGC

Genes (17): AGA AGT ATM CAT GAA GCA GGCT GGT1 GLS GLYAT MPG QPCT SERPINA1 SFXN1 TAT TSHZ1 UGT8
Column: 41598_2018_Article_33476.nxml--H-Nh

Paper: PMC6195531
